Paper: PMC10121104
Gene lists read by software from the paper's tables and supplementary files (Rummagene). Names were converted to human gene symbols, whatever the organism studied; row order is not kept.

Column: mmc11.csv--gene_name
Caption: Figure 3, Table S13. wbRNA MIS-C vs. control differential expression, related to Figure 3, **Table S14. wbRNA MIS-C vs. COVID-19 differential expression, related to Figure 3**  Table S14. wbRNA MIS-C vs. COVID-19 differential expression, related to Figure 3
Genes (1266): ABCA13, ABCC2, ABCD2, ABCF2, ABI3, ABT1, ACAA1, ACAD8, ACHE, ACLY, ACTL6A, ACVR2A, ADA2, ADAMTS1, ADAR, ADCY3, ADCY7, ADCY9, ADGRA2, ADGRE1, ADGRG3, ADM, ADNP, ADO, ADPRH, ADPRS, ADRB1, ADRB2, AFG2B, AGAP3, AGFG1, AGFG2, AGO2, AGRN, AHR, AJUBA, ALKBH4, ALKBH8, ALOX5, ALPL, AMFR, AMIGO1, AMIGO2, AMMECR1L, AMOTL1, AMPD2, AMPD3, ANKFY1, ANKMY2, ANKRD34B, ANKRD40, ANKRD9, ANKS1A, ANXA6, AP3B2, AP4E1, API5, APOBEC3F, APOL2, APOL3, APOL6, APPBP2, AQP1, ARCN1, AREG, ARF6, ARFIP1, ARG1, ARHGAP22, ARHGAP24, ARHGAP31, ARHGEF10L, ARHGEF11, ARHGEF3, ARL1, ARMC3, ARRDC3, ARSK, ASCL2, ASF1A, ASTE1, ASXL2, ATG2A, ATIC, ATP11A, ATP8A2, ATRN, ATXN7L1, AXL, B3GALNT2, B4GAT1, BAZ1B, BBC3, BBS10, BCDIN3D, BCL11B, BCL6, BCL9L, BLOC1S3, BLOC1S4, BLVRA, BLZF1, BMPR1A, BMPR2, BORA, BORCS8, BST2, BTBD6, BTN2A1, BTN2A2, BTN3A1, BTN3A2, BTN3A3, C11orf68, C1GALT1, C1orf116, C21orf91, C2CD2, C2orf42, C4BPA, C8orf33, CAAP1, CACNA1A, CACNA1D, CACNA1E, CACNA2D2, CACNB4, CALHM2, CAMK1, CAMK1D, CAMK2N1, CAMKK1, CAMSAP1, CAMSAP2, CAMTA2, CAPN1, CAPN11, CAPZB, CARD19, CASP1, CASP4, CASS4, CBFB, CBR1, CBX1, CC2D2A, CCDC194, CCL2, CCM2, CCN3, CCND2, CCNI2, CCR1, CCR2, CCR3, CD101, CD14, CD177, CD2, CD24, CD247, CD248, CD300A, CD300C, CD300E, CD300LB, CD300LD, CD3D, CD3E, CD3G, CD4, CD59, CD86, CD8A, CD8B, CDC123, CDC42EP1, CDHR1, CDHR2, CDK18, CDK2, CDKAL1, CDKN2AIP, CDKN2C, CEACAM3, CEBPG, CENPB, CEP170B, CEP63, CEP70, CEP89, CES1, CETP, CFH, CHAMP1, CHCHD4, CHKA, CHMP5, CHST14, CIMAP1B, CISD3, CISH, CKAP4, CKB, CLASP1, CLC, CLIP1, CLOCK, CLSTN1, CLTA, CLTB, CLTCL1, CMKLR1, CMPK2, CMTM1, CMTM3, CMTR1, CMTR2, CNOT11, CNP, COA1, COA3, COA6, COG2, COIL, COL6A3, COLGALT1, COMMD8, COQ7, CORIN, CPSF2, CPVL, CR1, CREB3L1, CRELD1, CRLF3, CRYBG3, CRYM, CSAD, CSF1R, CSTF1, CSTF3, CTCF, CTLA4, CTSA, CTSO, CUEDC1, CUL1, CWC22, CX3CR1, CXCL1, CXCL10, CXCL16, CYB5B, CYB5R3, CYP2J2, CYP2S1, CYP4V2, CYSLTR2, CZIB, DACH1, DAGLA, DAP, DAPP1, DAXX, DBP, DBT, DCAF7, DCLRE1A, DCTN2, DDX1, DDX28, DDX60, DDX60L, DEGS1, DENND2D, DENR, DGLUCY, DHCR7, DHX58, DIPK1B, DIPK2A, DMAC2, DNAAF11, DNAH6, DNAJA3, DNAJB6, DNM2, DNMBP, DNMT1, DOCK3, DPY19L2, DPY19L3, DPY30, DPYSL2, DRAP1, DSP, DTNA, DTX3L, DUSP28, DUSP6, DUSP7, DYNLT4, DYRK2, DYRK3, DYSF, E2F1, ECM1, EEF2KMT, EFCAB8, EFEMP2, EGR2, EID2, EIF2AK2, EIF2S1, EIF6, ELMO2, ELP3, EML5, EMP1, EMP3, ENG, ENTPD7, EOMES, EPC1, EPHA1, EPHB2, EPHB3, EPHB6, EPRS1, EPSTI1, ERAP1, ERCC4, ERCC6L2, ERFE, ERG, ERMP1, ERP44, ETS2, ETV3, EXD2, EXO5, EXOC3, EXOC3L1, EXOSC3, EXOSC6, EXPH5, EYS, FAAP24, FAH, FAM110A, FAM111A, FAM135A, FAM153A, FAM169A, FAM20A, FAM78A, FAM8A1, FANCF, FAP, FARSA, FBXL16, FBXO25, FBXO28, FBXO39, FBXO45, FBXW2, FCGBP, FCN1, FDX1, FER, FES, FEZ1, FGFR2, FGL2, FGR, FHIP1B, FHOD1, FLI1, FLOT1, FLVCR2, FNIP2, FNTA, FOXC1, FPR3, FSTL4, FTO, FUCA2, FXYD6, FYCO1, FYN, FZD2, GABRR2, GADD45A, GALM, GALNS, GALNT14, GALNT2, GALNT6, GAPDH, GARIN1A, GAS7, GATAD1, GBE1, GBP3, GBP4, GCC1, GCH1, GDPD1, GEMIN2, GFM1, GFOD1, GFOD2, GGPS1, GGT5, GIMAP1, GIMAP2, GIMAP4, GIMAP6, GIMAP7, GIMAP8, GLDN, GLRX, GMEB1, GNB4, GNPDA1, GOPC, GORASP1, GPAT4, GPBAR1, GPD2, GPHRA, GPI, GPR15, GPR25, GPR65, GPR84, GRB10, GRSF1, GRWD1, GSN, GSR, GTF2A1, GTF2E1, GTF2F1, GTF2H1, GTPBP10, GTPBP2, GUSB, GYG1, H2AC25, H2BC18, HABP4, HACD2, HARS1, HCAR2, HCAR3, HDDC2, HEATR5B, HEBP2, HEG1, HELZ2, HERC5, HERC6, HERPUD2, HES4, HESX1, HFE, HGH1, HIBADH, HINT3, HIRIP3, HIVEP2, HK3, HMGN2, HMGN4, HNMT, HNRNPAB, HNRNPF, HP, HPF1, HPGD, HPS3, HS1BP3, HSBP1, HSD3B7, HSH2D, HSPA6, HSPA8, HSPB1, HSPBAP1, HSPE1, HYAL3, IBTK, ICAM2, ICMT, IDI1, IER5L, IFI16, IFI27, IFI35, IFI44, IFI44L, IFI6, IFIH1, IFIT1, IFIT2, IFIT3, IFIT5, IFITM1, IFITM3, IGF1R, IL16, IL1R1, IL1R2, IL1RAP, IL1RN, IL27RA, IL33R, IL4I1, IL7R, IMP3, IMP4, ING4, INIP, INPP4B, INSL3, IPCEF1, IPO7, IQCE, IRAK3, IRF5, IRF7, IRS2, ISG15, ISG20, ISG20L2, ISL2, ITGA2B, ITGA4, ITGA5, ITGA7, ITGAX, ITGB4, ITIH4, ITPRIPL1, ITPRIPL2, JADE2, JAK3, JAKMIP2, JRKL, JUP, KCNE3, KCNG2, KCNH3, KCNMA1, KCTD11, KDM1A, KDM3A, KDSR, KIAA0040, KIAA0319L, KIAA1671, KIAA1958, KIF1B, KIF21A, KIF5C, KLF14, KLF7, KLHDC7B, KLHL2, KLHL32, KLHL9, KLLN, KLRF1, KLRG1, KPNB1, KRCC1, KREMEN1, KTI12, LACTB2, LAMP3, LAP3, LARS1, LATS1, LCK, LCLAT1, LCN2, LEPROTL1, LGALS2, LGALS3BP, LGALS9, LGALS9C, LILRB4, LIX1L, LMBRD2, LMO2, LMO7, LOC102723475, LPAR1, LPAR2, LPAR6, LRATD2, LRP1, LRPAP1, LRRC8B, LRRN3, LRTM3, LSM3, LSR, LTF, LY6E, LY86, LYAR, LYPLAL1, LYRM2, LYSMD2, LYZ, M6PR, MACIR, MAFB, MAML2, MAN1C1, MAN2A2, MANEAL, MAP1A, MAP1LC3B2, MAPDA, MCC, MCEMP1, MCUB, MDFIC, MED1, MED16, MEN1, MESD, METRNL, METTL13, METTL15, METTL16, METTL23, METTL4, METTL9, MEX3D, MFN2, MGAM, MGAT1, MGAT2, MGAT4A, MGRN1, MIA3, MICAL1, MICB, MIIP, MIMS1, MITD1, MKNK1, MLC1, MLXIP, MMP8, MMP9, MMRN1, MOCS3, MON1A, MOV10, MPEG1, MPI, MPIG6B, MPZL2, MR1, MRFAP1L1, MROH6, MSANTD2, MSANTD4, MSH2, MSL2, MSR1, MT1X, MT2A, MTA2, MTCL2, MX1, MX2, MXRA7, MYBL1, MYBPHL, MYCL, MYL6, MYO10, MYO1C, NAB1, NAGA, NAGK, NAIF1, NARF, NAT1, NBEAL1, NBEAL2, NCDN, NCK1, NCOA5, NCOR2, NCR3, NDRG2, NDUFAF1, NDUFB2, NECAB1, NECAP2, NEFL, NEK4, NFE2L1, NFE2L3, NFYA, NFYB, NGRN, NHSL3, NIBAN2, NLGN2, NLN, NME8, NMI, NOLC1, NOSIP, NPAT, NPC2, NR1D1, NR1D2, NRG1, NRP1, NRROS, NSMCE3, NSUN2, NSUN7, NT5C3A, NTPCR, NUB1, NUP205, NUP50, NUP62, OAF, OAS1, OAS2, OAS3, OASL, OGFOD1, OLAH, OPLAH, OR2B6, OR52K1, OR52K2, ORAI3, ORM1, OTOF, OTUD6B, P2RX1, P2RX7, PACSIN2, PADI4, PAFAH2, PAQR6, PAQR8, PARP10, PARP11, PARP12, PARP14, PARP9, PARVB, PATL2, PBXIP1, PCNX4, PCSK6, PDCD2, PDCD7, PDCL, PDE1B, PDE7A, PDHB, PDIA3, PDP1, PECR, PELO, PEX11A, PFKFB2, PGAP1, PGD, PGF, PGLYRP1, PGPEP1, PGS1, PHACTR2, PHACTR4, PHB1, PHETA1, PHF11, PHF2, PHLPP1, PI4K2B, PID1, PIGW, PIK3R4, PIP4K2C, PKD2, PKIG, PLA2G7, PLAGL1, PLCG2, PLD2, PLD3, PLEKHB1, PLEKHF1, PLEKHF2, PLEKHO1, PLIN4, PLIN5, PLSCR1, PLXNB2, PLXND1, PML, PNPLA6, PNPO, PNPT1, PNRC2, POFUT4, POLE4, POLR2M, POP1, POP4, PPA1, PPID, PPM1K, PPM1M, PPP1CC, PPP1R12B, PPP1R26, PPP1R8, PPP2R5E, PPRC1, PRKAG2, PRLR, PRMT5, PROS1, PRPF4, PRR14L, PRRC1, PRRG4, PSMA5, PSME1, PSME2, PSMG1, PTGFRN, PTPN1, PTPN13, PTPRO, PUF60, PURA, PURB, PUS7, PWWP2A, PYGL, PYGO2, PYHIN1, QSOX1, RAB22A, RAB29, RAB6B, RABAC1, RABEP1, RABGEF1, RALA, RARG, RASGRP1, RAVER1, RBBP5, RBCK1, RBL2, RBM12, RBM43, RCAN3, RCBTB2, RCC2, RCVRN, RECK, RESF1, REXO4, RFLNB, RGL1, RGS12, RGS2, RIC8B, RIGI, RIMKLB, RIN1, RIN2, RING1, RIOX1, RITA1, RNF114, RNF125, RNF145, RNF169, RNF185, RNF213, ROCK2, RPA1, RPAP3, RPF2, RPRD2, RPS6KA4, RPUSD1, RPUSD3, RRM2B, RRP12, RRP1B, RSAD2, RSRC1, RTL6, RTP4, RUBCN, RUNX2, RUSC2, S100A12, S1PR3, SAMD4A, SAMD4B, SAMD9, SAMD9L, SAMHD1, SAMSN1, SAP130, SASH1, SBK1, SCAMP3, SCARB2, SCMH1, SCML4, SCN11A, SCYL3, SDC1, SEC11A, SEC14L2, SEC61A2, SEMA4D, SEMA7A, SERPINB8, SERPINB9, SERPING1, SESN1, SESN2, SETX, SGK1, SGMS1, SGSH, SHE, SHFL, SHISA5, SHKBP1, SIGLEC1, SIGLEC10, SIGMAR1, SIRT1, SKA1, SLC11A1, SLC22A13, SLC26A6, SLC27A3, SLC29A3, SLC2A1, SLC2A3, SLC30A4, SLC35A4, SLC35A5, SLC35B3, SLC35E1, SLC36A1, SLC37A2, SLC3A2, SLC43A3, SLC49A4, SLC50A1, SLC51A, SLC5A3, SLC6A19, SLC7A1, SLC7A5, SLC9A8, SLC9D1, SLCO4A1, SLFN12, SLFN5, SLX4IP, SMARCD3, SMIM15, SMPDL3A, SNAPC3, SNRPC, SNRPG, SNX9, SORBS2, SORBS3, SORT1, SOS1, SOWAHC, SOX13, SP100, SP110, SP140, SPART, SPATC1, SPATS2L, SPEF2, SPEN, SPIN1, SPINT1, SPN, SPOCD1, SPOP, SPOUT1, SSB, SSH1, SSTR3, ST3GAL6, ST6GALNAC3, ST8SIA4, STAC3, STAG3, STAT1, STAT2, STIMATE, STING1, STPG2, STX17, STXBP2, SUFU, SULF2, SUMO2, SYNE1, SYNJ2BP, SYNPO2, SYNRG, TAF1B, TAGAP, TALDO1, TAP1, TAPBPL, TAS2R50, TASL, TASOR2, TBC1D8, TBXA2R, TCAIM, TCF20, TCIRG1, TCTN3, TDRD7, TDRD9, TENT5A, TESPA1, TFEC, TG, TGDS, TGFBI, TGIF2, THBS1, THBS3, THEM4, THEM6, THEMIS, THOC6, TIAM1, TIGD2, TIGIT, TIMM10, TIMMDC1, TJP3, TLE2, TLNRD1, TLR3, TM7SF3, TMCC1, TMED8, TMEM106B, TMEM109, TMEM119, TMEM120A, TMEM121, TMEM123, TMEM126B, TMEM140, TMEM14B, TMEM177, TMEM181, TMEM182, TMEM184C, TMEM229B, TMEM238, TMEM25, TMEM268, TMEM51, TMEM60, TMEM68, TMEM70, TMPO, TMSB10, TMT1B, TMX2, TNFRSF10B, TNFRSF1B, TNFSF10, TNFSF12, TNFSF13B, TNFSF14, TNFSF15, TNFSF8, TNRC6C, TNS3, TOB2, TOMM70, TOR1A, TOR1B, TP53, TP53I3, TP53RK, TPM4, TPT1, TRABD, TRAF3IP3, TRAFD1, TRANK1, TREML1, TRHDE, TRIB2, TRIB3, TRIM11, TRIM14, TRIM21, TRIM26, TRIM32, TRIM35, TRIM38, TRIM4, TRIM44, TRIM5, TRIM68, TRIM69, TRMT10C, TRMT5, TRPM2, TRUB1, TSEN15, TSHZ1, TSHZ3, TSPO, TTC23, TTC39C, TTC9C, TTLL3, TTYH2, TUBA4A, TUFT1, TULP4, TVP23B, TYMP, UBAC2, UBE2L6, UBE2V2, UBR4, UEVLD, UFD1, ULK1, ULK2, UNC93B1, UNK, UPP1, URI1, USB1, USP1, USP18, USP25, USP28, USP39, UTP25, VPS36, VPS9D1, VTA1, WASL, WDR37, WDR82, WFDC1, WHRN, XAF1, YIPF5, YTHDF2, YWHAH, ZBP1, ZBTB38, ZC3HC1, ZCCHC2, ZCCHC3, ZDHHC1, ZDHHC19, ZDHHC3, ZFAND1, ZFHX3, ZFYVE26, ZFYVE9, ZKSCAN3, ZKSCAN4, ZMYM1, ZNF146, ZNF181, ZNF184, ZNF197, ZNF200, ZNF227, ZNF230, ZNF263, ZNF268, ZNF28, ZNF30, ZNF322, ZNF329, ZNF354C, ZNF385A, ZNF408, ZNF420, ZNF430, ZNF436, ZNF441, ZNF45, ZNF473, ZNF48, ZNF483, ZNF543, ZNF557, ZNF559, ZNF561, ZNF568, ZNF585A, ZNF616, ZNF622, ZNF646, ZNF652, ZNF662, ZNF670, ZNF671, ZNF678, ZNF683, ZNF684, ZNF697, ZNF699, ZNF710, ZNF74, ZNF765, ZNF766, ZNF792, ZNF808, ZNF830, ZNF836, ZNF853, ZNG1A, ZNHIT6, ZSCAN16, ZSCAN20, ZSCAN26, ZSCAN29, ZZEF1

Column: mmc8.csv--gene_name
Caption: Figure 2, Table S10. cfRNA MIS-C vs. control differential abundance, related to Figure 2, **Table S11. cfRNA COVID-19 vs. MIS-C differential abundance, related to Figure 2**  Table S11. cfRNA COVID-19 vs. MIS-C differential abundance, related to Figure 2
Genes (130): ACVR2A, ADGRV1, ADH1B, AFAP1L1, AKAP12, AMIGO2, ANKRD28, APOH, ARHGAP23, ARMC3, BCAM, BCAR1, BET1, BPI, CADPS2, CASKIN2, CC2D2A, CD300E, CD58, CD69, CDC42EP1, CDC42EP4, CEBPE, CLTCL1, CMPK2, CNN3, COL17A1, CTTNBP2, CXCL3, CXCL5, DCLRE1A, DIXDC1, DMAC2, DNASE1L3, DYTN, EFCAB13, EML1, ENKUR, EPSTI1, ERV3-1, FAM81B, FERMT2, FEZ1, FGA, FGG, FMNL2, FSCN1, FUT4, FZD4, GFI1, GOLGA6L2, GOLGA6L6, GPR4, GRB14, GTF2B, HBG2, HECW2, HGD, HID1, IFI27, IFI44L, IFI6, IFIT1, IFITM1, IL1R2, IL33, INMT, ITGA9, JKAMP, KCTD15, LAMC1, LIFR, LRP12, LRTM3, LY6E, LYPLAL1, LYVE1, MAP3K6, MAP3K7CL, MEIS1, MRC1, MX1, MYH10, MYO10, NEXN, NKAIN3, NOS3, NOTCH4, NOVA2, NR2F1, NR2F2, NR4A3, NR5A2, NRP2, OASL, OR2B6, PALM, PBX4, PCP2, PDIA5, PDLIM3, PHLDB1, PIEZO2, PODXL, POLE2, POLR3G, PPARG, PPM1H, PRSS23, RASIP1, RBFOX2, RETN, RGS18, RSAD2, S100A16, SEMA6A, SMAD6, SOX18, SPRED1, SPRY4, TACC2, TCIM, TGM2, TINAGL1, TMEM70, TNFSF10, TNNC2, TOX2, USP13, WDR87

Column: mmc6.csv--gene_name
Caption: See also Figure S1 and Tables S2, S6, and **Table S9. cfRNA COVID-19 vs. control differential abundance, related to Figure 2**  Table S9. cfRNA COVID-19 vs. control differential abundance, related to Figure 2
Genes (347): ABCA13, ABCA8, ABCG1, ACSL1, ADH1B, ADM, ALAS1, ALOX5AP, ALPL, ANKRD36B, ANKRD45, ANXA1, APMAP, APOB, APOBEC3A, APOH, AQP9, ARFGEF3, ARG1, ARL3, ASF1B, AZGP1, AZU1, B3GNT2, B4GALT5, BASP1, BIRC5, BPI, BTBD19, BUB1, C5AR1, CAMP, CARD10, CCL2, CCNA2, CCNB2, CCR1, CCR10, CD163, CD177, CD24, CD58, CD69, CDA, CDC20, CDCA5, CDCA7, CEACAM6, CEACAM8, CFH, CIRSR, CLEC2B, CLEC4E, CLEC5A, CLK4, CMPK2, COL17A1, CPED1, CRISP3, CSGALNACT1, CSRNP1, CST7, CSTA, CTSG, CTTNBP2NL, CWC25, CXCL8, CXCR1, CXCR2, CXCR4, CYP1B1, CYP4F3, CYSTM1, DAAM2, DCLRE1A, DDIT3, DEFA3, DEFA4, DHFR, DUSP1, DYSF, E2F1, EAPP, EGR1, ELANE, ELL2, ENTPD7, EPSTI1, ERRFI1, EVI5L, EXO1, EXOSC7, FABP1, FABP4, FAS, FAT1, FBXO5, FCAR, FCGR2A, FCGR3B, FEN1, FFAR2, FGA, FGB, FGFR3, FGG, FKBP5, FOS, FOXM1, FPR1, FPR2, FRAT2, G0S2, GADD45B, GALNT3, GBP1, GCA, GFOD2, GGTA1, GIPR, GLRX, GLT1D1, GNG10, GPR160, GREM1, GSDMC, H1-5, H2AC12, H2AC13, H2AC14, H2AC16, H2AC17, H2AC4, H2AX, H2BC10, H2BC13, H2BC14, H2BC17, H2BC18, H3C11, H3C12, H3C2, H3C3, H3C7, H3C8, H4C13, H4C4, HACD1, HERC5, HERC6, HGD, HJURP, HMGB2, HP, HPD, HPSE, HRH2, IDH1, IDI1, IER2, IER3, IFI27, IFI44, IFI44L, IFI6, IFIH1, IFIT1, IFIT2, IFIT3, IFITM1, IFITM2, IFITM3, IFNGR2, IFT57, IGF1, IL1R2, IL1RN, IMPA2, IRF2BPL, IRF4, IRS2, ISG15, JCHAIN, JMJD6, JUN, JUNB, KANK1, KAZN, KCND3, KCNJ15, KIF2C, KIFC1, KLF10, KLHDC8B, KREMEN1, KRT23, LAMB2, LCAT, LCT, LDHA, LGALS3BP, LILRB3, LIMK2, LIN7A, LMNB1, LPAR1, LRG1, LRPAP1, LRRC4, LTF, LY6E, MANSC1, MAP2, MCEMP1, MED8, MFAP4, MGAM, MKI67, MLH3, MMP25, MMP8, MMP9, MNDA, MORC1, MPO, MROH1, MS4A3, MSRB1, MVK, MX1, MYB, MYBL2, NAMPT, NCF4, NCOA4, NDRG4, NDST3, NFIL3, NFKBIA, NMI, NOCT, NOMO1, NOS1AP, NRBF2, NUGGC, OASL, OLFM4, OR2B6, ORM1, OSBPL6, P2RY13, P4HA2, PADI2, PARD3B, PARP9, PBX4, PCNA, PDK4, PDZK1IP1, PGLYRP1, PIM3, PIWIL4, PLAUR, PLB1, PLBD1, PLEKHN1, PLK1, PLK4, PLSCR1, PPAT, PPBP, PPP1R3B, PPP1R9A, PROK2, PRTN3, PTGR1, PVALB, QPCT, RAD51, RAD51AP1, RASGEF1B, RBM47, RELB, RGL4, RGS2, RNASE2, ROPN1L, RRAGD, RRM2, RSAD2, RUVBL1, S100A11, S100A12, S100A8, S100A9, S100P, SAMD9L, SEC14L2, SEMA4A, SERPINA1, SERPINB10, SERPING1, SHCBP1, SHISA3, SIAH1, SIRPA, SKA1, SLC2A5, SLPI, SMPDL3B, SMTN, SOCS3, SPATS2L, SPC24, SPRY1, SRSF3, ST6GAL2, STEAP4, STX3, SULT1B1, TCN1, THEM5, TIFA, TIMELESS, TLR1, TNFAIP3, TNFRSF1A, TNFSF10, TOB1, TPX2, TREM1, TRIB1, TSPO, TTC39A, TTF2, TUBG1, TYMS, UAP1, UBE2D1, UHRF1, UNC80, XAF1, ZDHHC18, ZFP36, ZNF281, ZNF302, ZNF438

Column: mmc7.csv--gene_name
Caption: S6, and Table S9. cfRNA COVID-19 vs. control differential abundance, related to Figure 2, **Table S10. cfRNA MIS-C vs. control differential abundance, related to Figure 2**  Table S10. cfRNA MIS-C vs. control differential abundance, related to Figure 2
Genes (1522): AAMDC, ABCA1, ABCA13, ABCA8, ABCA9, ABCC12, ABCC8, ABCC9, ABCG1, ABITRAM, ABRAXAS1, ACADS, ACAN, ACKR5, ACOT11, ACP3, ACP5, ACP6, ACSL1, ACSL6, ACSM1, ACSM2A, ACSM2B, ACSM3, ACSS3, ACTMAP, ACTN2, ACVR2A, ACYP2, ADAMTS12, ADAMTS17, ADAMTS2, ADAMTS20, ADAMTS5, ADAMTS7, ADAMTS9, ADAMTSL1, ADAMTSL3, ADD2, ADGRE3, ADGRF1, ADGRF5, ADGRG3, ADGRL2, ADGRL4, ADGRV1, ADH1B, ADISSP, ADM, ADSS2, AFAP1L1, AFDN, AGT, AHSP, AIM2, AKAP12, AKAP19, ALAS1, ALDH1L1, ALDH1L2, ALDH2, ALDH3B1, ALDH4A1, ALDH7A1, ALG10, ALOX5AP, ALPL, AMDHD1, AMOTL2, AMPD1, AMPD3, AMPH, ANAPC5, ANGPT1, ANK2, ANKAR, ANKFN1, ANKRD18A, ANKRD22, ANKRD28, ANKRD34B, ANKRD6, ANKS3, ANPEP, ANXA1, ANXA3, AP1S3, AP5B1, APBA1, APBB2, APLF, APMAP, APOB, APOBEC3B, APOBR, APOC1, APOL4, AQP9, ARFGEF3, ARFIP1, ARG1, ARHGAP10, ARHGAP20, ARHGAP23, ARHGAP28, ARHGAP29, ARHGAP31, ARHGEF39, ARHGEF40, ARK2C, ARL13B, ARL3, ARL6IP5, ARMC3, ARMC9, ART4, ASF1B, ATAD2B, ATG101, ATOH8, ATP10B, ATP1B2, ATP2C2, ATP5MC1, ATP8A1, ATP8A2, ATP9B, ATXN2, AURKB, AVIL, AVPR1A, AZU1, B2M, B3GNT5, B3GNT8, B4GALT2, B4GALT5, B4GALT6, BAALC, BAG4, BANK1, BASP1, BCAM, BCAR1, BCAT2, BCL2A1, BCL2L15, BCL3, BCL6, BEAN1, BET1, BHLHA15, BIRC5, BLOC1S1, BMP2, BMP6, BMPER, BPI, BRDT, BRI3, BST1, BTBD19, BTNL8, C11orf71, C13orf46, C17orf58, C1QB, C1QC, C1QTNF1, C1RL, C5AR1, C6orf141, C7, C8orf34, CA1, CA2, CA3, CA4, CABLES1, CACNA1D, CACNB2, CADM2, CADPS, CAMKK2, CAMP, CAMTA1, CAPG, CARD10, CARD6, CARHSP1, CASKIN2, CASP5, CASR, CATSPERB, CATSPERT, CAV1, CAVIN2, CCDC126, CCDC144A, CCDC175, CCDC7, CCDC86, CCDC91, CCL16, CCL2, CCL3, CCL4L2, CCL5, CCNA2, CCNB2, CCNE1, CCNE2, CCNF, CCR10, CD163, CD177, CD1C, CD226, CD24, CD59, CD9, CDA, CDC20, CDC25A, CDC42EP1, CDC42EP4, CDC6, CDCA2, CDCA5, CDCA7, CDCA7L, CDH2, CDH5, CDHR1, CDK1, CDK8, CDT1, CEACAM1, CEACAM3, CEACAM4, CEACAM6, CEACAM8, CEBPD, CEBPE, CELF4, CELSR2, CELSR3, CENPA, CENPW, CEP162, CEP55, CEP70, CEP97, CFAP161, CFAP43, CFAP65, CFH, CFL2, CHAC2, CHCHD5, CHD9, CHIT1, CHRNE, CIT, CITED2, CITED4, CKAP2L, CKAP4, CKS1B, CLCN3, CLCNKB, CLDN15, CLDN23, CLEC2B, CLEC4D, CLEC4E, CLEC4M, CLEC5A, CLNS1A, CLSTN2, CLTCL1, CMYA5, CNKSR3, CNN3, CNST, CNTN2, CNTN6, COL11A1, COL12A1, COL13A1, COL14A1, COL17A1, COL27A1, COL4A3, COL5A1, COL6A5, COL7A1, COL9A3, COMMD4, CORIN, CORO1C, CORO2A, CP, CPM, CPNE2, CPNE3, CPS1, CPTP, CRACDL, CRACR2B, CREB3L1, CREB5, CRELD2, CRHBP, CRIM1, CRISP3, CRP, CRPPA, CSF1, CSF3R, CSGALNACT1, CSMD2, CSMD3, CST7, CSTA, CTSG, CTSL, CTTNBP2, CTTNBP2NL, CWC25, CXCL10, CXCL11, CXCL3, CXCL5, CXCL8, CXCL9, CXCR1, CXCR2, CYP1B1, CYP4F3, CYSTM1, CYYR1, DAAM1, DAAM2, DAB2IP, DAD1, DAPP1, DCBLD2, DCC, DCHS2, DDIAS, DDIT3, DDX25, DDX39B, DEFA3, DEFA4, DENND2A, DGKE, DHCR24, DHFR, DHRS9, DIXDC1, DLC1, DLEU7, DLGAP1, DMAC2, DNAAF1, DNAH10, DNAH11, DNAH17, DNAH5, DNAH6, DNAH7, DNAH8, DNAI4, DNAJC16, DNAJC3, DNASE1L3, DNM3, DNMT1, DNTTIP1, DOC2B, DOCK4, DOK4, DONSON, DPP6, DPY19L2, DUSP1, DUSP12, DUSP19, DUSP5, DUT, DYNC2I2, DYNLL1, DYNLT5, DYRK3, DYRK4, DYSF, DYTN, DZIP1L, E2F7, E2F8, ECT2, EDARADD, EFCAB13, EFCAB6, EFNA2, EGR1, EHHADH, EIF3J, EIF4G3, ELANE, ELAVL4, ELL2, ELN, ELOVL6, ELOVL7, EMB, EMC2, EMC3, EML1, EMP1, EMP2, EMX2, ENDOV, ENG, ENKUR, ENPEP, ENTPD7, EPB41L4A, EPHA2, EPHA7, EPHB4, EPS8L3, ERICH6B, ERO1B, ERRFI1, ERV3-1, ESCO2, ESPL1, ETHE1, ETS2, EVI5L, EXD2, EXO1, EXOC6B, EXOSC7, F5, FABP4, FAM110A, FAM110D, FAM111B, FAM124A, FAM135B, FAM13B, FAM167B, FAM185A, FAM20A, FAM216A, FAM219B, FAM81B, FANCL, FARP1, FASTK, FAT1, FAT2, FAT3, FAT4, FBN1, FBN2, FBXL13, FBXL7, FBXO45, FBXO5, FCAR, FCGR1A, FCGR2A, FCGR2B, FCGR3B, FCN2, FCN3, FCRL1, FDXR, FEN1, FERMT2, FFAR2, FGB, FGF10, FGF22, FGFR1, FGFR3, FHAD1, FHOD3, FIBCD1, FILIP1, FIP1L1, FKBP5, FLACC1, FLOT1, FLRT2, FMNL2, FMO2, FN3KRP, FOLR3, FOS, FOSB, FOXM1, FOXP2, FPR1, FPR2, FRAS1, FRAT2, FREM2, FRMD4A, FRMD5, FRRS1L, FSCN1, FUT1, FUT4, FXN, FXYD6, FZD4, G0S2, GABBR2, GABRA2, GABRB2, GABRG2, GABRG3, GAD1, GADD45B, GALNT14, GALNT5, GAS2, GAS7, GATA4, GCA, GEMIN4, GET4, GFI1, GFOD2, GGCT, GGH, GGTA1, GINS2, GINS4, GIPR, GJC1, GLDN, GLMP, GLO1, GLRX, GLT1D1, GLYATL2, GMDS, GMNN, GNA11, GNA14, GNG10, GNG11, GNG12, GNPDA1, GOLGA1, GOLGA6L2, GOLT1B, GOT1, GP1BA, GPC2, GPR141, GPR160, GPR161, GPR27, GPR4, GPSM1, GPSM2, GPX3, GRB14, GREB1L, GRHL1, GRIA1, GRIN2B, GRK4, GRM4, GSAP, GSDMC, GSTCD, GTSE1, GVQW3, GYG1, GYS1, H1-4, H1-5, H2AC12, H2AC13, H2AC14, H2AC16, H2AC17, H2AC21, H2AC4, H2AX, H2BC10, H2BC13, H2BC14, H2BC18, H3C1, H3C10, H3C11, H3C12, H3C2, H3C3, H3C7, H3C8, H4C1, H4C11, H4C13, H4C3, H4C4, HACD1, HAL, HAUS4, HBD, HBM, HDAC11, HDDC3, HECTD3, HECW2, HEMGN, HEXIM2, HGD, HGH1, HID1, HIF3A, HJURP, HLA-DMB, HMBS, HMCN1, HMCN2, HMGB2, HMGN2, HNF4A, HOMER3, HOXA11, HP, HPD, HPSE, HRH2, HS3ST3B1, HSPA12A, HSPA12B, HSPA4L, HSPA6, HTR1E, HYAL2, HYAL3, ICAM1, ID1, IDH1, IDI1, IER2, IER3, IER3IP1, IFI27, IFI27L1, IFITM1, IFITM2, IFITM3, IFT56, IFT57, IFTAP, IGF1, IGF2BP3, IGFBP7, IGFN1, IKZF4, IL18R1, IL18RAP, IL1R1, IL1R2, IL1RAP, IL1RN, IL33, IL33R, IL7, IMMP2L, IMPA2, INHBA, INMT, INPP1, INPP5E, INTS2, IQGAP3, IQSEC3, IQUB, IRF2BPL, IRS2, ISY1, ITGA7, ITGA9, ITGB3BP, JAG1, JAKMIP3, JAM3, JCHAIN, JDP2, JKAMP, JUN, JUNB, KANK3, KAZN, KBTBD11, KBTBD4, KBTBD7, KCNA2, KCNB1, KCND3, KCNH2, KCNH7, KCNJ13, KCNJ15, KCNJ2, KCNJ6, KCNMA1, KCNN2, KCTD19, KDR, KEL, KHDRBS3, KIAA0825, KIAA1549L, KIAA1671, KIAA1958, KIF11, KIF17, KIF18B, KIF19, KIF20A, KIF2A, KIF2C, KIFC1, KLF5, KLHDC1, KLHDC8B, KLHL23, KPNA2, KPNA5, KREMEN1, KRT23, LAMA1, LAMA3, LAMA5, LAMB1, LAMB2, LAMTOR5, LARP1B, LCAT, LCT, LDB2, LDHA, LETM2, LGALS2, LGALS3BP, LGR4, LHX3, LIFR, LILRA4, LILRA5, LILRB3, LIMK2, LIMS2, LIN7A, LINS1, LIPE, LITAF, LLGL1, LMNB1, LMNB2, LPAR1, LPAR6, LPCAT2, LRATD1, LRBA, LRG1, LRP1B, LRP2, LRRC1, LRRC32, LRRC4, LRRC57, LRRC7, LRWD1, LSAMP, LTB4R, LTF, LURAP1L, LY75, LY96, LYPD5, LYPLAL1, LYVE1, MAD2L1, MADCAM1, MAF, MAGOHB, MAK, MANSC1, MAP1LC3B, MAP3K13, MAP3K6, MAP3K7CL, MARK1, MASP1, MAX, MBOAT2, MCAM, MCEMP1, MCM2, MCM4, MCM8, MCU, MED8, MEIS1, MEIS2, METTL15, MFAP3L, MFAP4, MGAM, MGAM2, MGAT4C, MGST1, MIIP, MITD1, MKI67, MKX, MLH3, MMAB, MMADHC, MMP1, MMP15, MMP25, MMP8, MMP9, MMRN2, MNDA, MOCS1, MORC1, MORC3, MOSPD3, MPDU1, MPDZ, MPO, MRC1, MROH1, MROH6, MS4A3, MS4A4A, MSANTD3, MSRB1, MT1X, MTARC1, MTTP, MUC16, MUC17, MUC19, MUC3A, MUC4, MUC6, MVK, MXD3, MYB, MYBL2, MYBPC1, MYBPC3, MYCL, MYEOV, MYH10, MYH2, MYL12A, MYL6B, MYLK3, MYO10, MYO16, MYO7A, MYOCD, MYOD1, MYRIP, MYT1L, NAALADL2, NAMPT, NANP, NAV1, NAV2, NBPF1, NCF4, NCOA4, NDC80, NDRG4, NDST3, NDUFA5, NDUFAF1, NDUFAF5, NDUFB6, NECAB3, NECTIN1, NECTIN3, NEFH, NEGR1, NEK1, NEK10, NEK2, NEXN, NFIL3, NFKBIA, NHSL1, NIBAN1, NIF3L1, NINJ2, NLRC4, NLRP13, NLRP6, NNMT, NOCT, NOMO1, NOS1AP, NOS3, NOSTRIN, NOTCH4, NOVA1, NOX5, NPAS2, NPR1, NPTN, NPY1R, NQO1, NR1D1, NR2F1, NR2F2, NR4A3, NR5A1, NR5A2, NR6A1, NRBF2, NRG1, NRIP1, NRP2, NRXN3, NSUN5, NT5C3A, NT5DC2, NTN4, NTNG2, NTRK2, NTRK3, NUAK1, NUDT1, NUDT14, NUDT5, NUF2, NUGGC, NUMBL, NUPR1, NYNRIN, ODAD2, ODC1, OIT3, OLAH, OLFM4, OLFML2A, OLR1, ORC1, ORC4, ORM1, OSBPL6, OSCAR, OSMR, OST4, OTOGL, OTUD7A, P2RY12, P2RY13, P4HA2, PACSIN1, PADI2, PALD1, PALM, PANX1, PANX2, PAQR4, PARP3, PBX1, PC, PCBD1, PCBP3, PCCA, PCDH12, PCDH17, PCGF5, PCGF6, PCLAF, PCMTD1, PCNA, PCOLCE2, PDE10A, PDE2A, PDE5A, PDE7B, PDK4, PDLIM3, PDZK1IP1, PEAK3, PECR, PER1, PEX5L, PF4, PF4V1, PFKFB2, PFKFB4, PGLYRP1, PGM5, PHACTR3, PHC2, PHF21B, PHGDH, PHLDB1, PID1, PIEZO2, PIGZ, PIK3C2G, PIK3C3, PIWIL4, PKD1L2, PKHD1, PKN3, PKNOX2, PLA2G4A, PLAUR, PLB1, PLBD1, PLCD3, PLD1, PLEKHG1, PLEKHG4B, PLEKHN1, PLIN2, PLK1, PLK3, PLK4, PLPP3, PLSCR1, PLTP, PMM1, PMP22, PNO1, POLE2, POLE4, POLR1G, POLR3G, POLR3H, POMT1, POMT2, POU6F2, PPARG, PPAT, PPBP, PPFIA2, PPFIBP1, PPIL1, PPIL6, PPP1R13L, PPP1R3B, PPP1R9A, PPP2R3A, PRAM1, PRDM1, PRDX2, PRDX5, PRDX6, PRG4, PRH1, PRKD1, PROM1, PRRG4, PRSS23, PRTN3, PSAT1, PSENEN, PSMG3, PSORS1C1, PTGER2, PTGIS, PTGR1, PTGS2, PTK2, PTPRA, PTPRB, PTPRG, PTPRU, PTTG1, PVALB, PVR, PXMP2, QNG1, QPCT, QTMAN, RAB11A, RAB11FIP5, RAB15, RAB20, RAB27A, RAB27B, RAB3IL1, RAB42, RAB44, RAB6A, RAB6D, RABGAP1L, RACGAP1, RAD51, RAD51AP1, RALGAPA2, RANBP17, RAP1B, RAP1GAP, RAPGEF3, RAPGEF5, RAPH1, RARB, RASA1, RASGEF1B, RASGRF1, RASIP1, RASSF9, RBFA, RBFOX1, RBFOX2, RBM33, RBM47, RBPMS, RBX1, RCAN3, RCN1, RCOR2, RDX, RELN, RET, RETN, RETSAT, RFLNB, RFTN2, RGL1, RGL4, RGMB, RGS10, RGS18, RGS2, RGS7BP, RHBDD1, RHEB, RHOB, RHOJ, RIMS2, RMDN2, RMI2, RNASE1, RNASE2, RNASE3, RNASEH2C, RNF26, ROBO1, ROBO2, ROBO4, ROCK2, ROPN1L, RP1, RPA1, RPA3, RPP25, RRAGD, RRM2, RSPO3, RUFY2, RUNX1, RUSC2, RUVBL1, RYBP, S100A11, S100A12, S100A16, S100A8, S100A9, S100P, SAA1, SAC3D1, SAMSN1, SASH1, SCAI, SCAND1, SCFD2, SCLT1, SCN3A, SCN5A, SCN9A, SDC4, SEC11C, SEC14L2, SEC14L4, SEMA3A, SEMA4A, SEMA4D, SEMA6A, SEPHS2, SEPTIN10, SERINC2, SERPINB10, SERPINH1, SF3B6, SGCE, SGIP1, SGK1, SH2D4A, SH3RF3, SHANK3, SHB, SHC2, SHCBP1, SHE, SHISA3, SHMT1, SIAE, SIGLEC9, SIPA1L2, SIRPA, SIRPB1, SIX5, SKA1, SKA3, SKAP2, SKP2, SLAIN2, SLC12A1, SLC17A5, SLC19A1, SLC1A2, SLC1A3, SLC25A4, SLC25A42, SLC26A8, SLC27A2, SLC2A5, SLC31A2, SLC35E4, SLC36A4, SLC43A3, SLC51A, SLC5A12, SLC6A1, SLC6A15, SLC7A8, SLC9A9, SLCO4A1, SLCO4C1, SLFN12L, SLFN13, SLFN14, SLIT2, SLPI, SMAD6, SMAD9, SMAP2, SMARCA5, SMARCD3, SMC2, SMIM1, SMIM24, SMPDL3B, SMTN, SMYD3, SMYD5, SNAI2, SNCG, SNRNP25, SNX33, SNX7, SNX8, SOBP, SOCS3, SORBS1, SORBS3, SORCS1, SOX17, SOX18, SOX7, SPAG17, SPAG5, SPATA31H1, SPATS2L, SPC24, SPIC, SPINK5, SPINT1, SPNS2, SPP2, SPPL3, SPRY1, SPRY2, SPRY4, SPTA1, SQOR, SRCIN1, SRGAP1, SRM, SRPK1, SRR, SSH3, ST6GAL2, ST6GALNAC3, ST7L, STARD10, STARD13, STEAP3, STEAP4, STK39, STMN1, STMP1, STOX2, STRN3, STX3, STYXL2, SULT1B1, SULT2A1, SUSD1, SV2B, SWT1, SYDE1, SYN3, SYT9, TACC2, TACSTD2, TADA2A, TAMALIN, TANC1, TARM1, TBKBP1, TCF7L1, TCIM, TCN1, TCN2, TDRD5, TEC, TECTA, TEK, TENM2, TENM3, TENM4, TENT5A, TEX101, TEX15, TEX9, TF, TFB1M, TFPI, TGFB2, TGM2, THBD, THBS1, THEM5, THOP1, THRB, TICRR, TIFA, TIGD6, TIMD4, TIMELESS, TIMM21, TIMP3, TINAGL1, TK1, TKT, TLCD2, TLK1, TLN2, TLNRD1, TLR1, TLR2, TLR4, TLR5, TM4SF18, TM6SF1, TMEM106C, TMEM132A, TMEM140, TMEM165, TMEM184B, TMEM223, TMEM44, TMEM52B, TMEM70, TMIGD3, TMTC4, TNFAIP3, TNFAIP6, TNFRSF10C, TNFRSF1A, TNFSF4, TNNC2, TNNI2, TOM1L1, TOP2A, TOX2, TP53I11, TP53I3, TPD52L1, TPGS1, TPST1, TPX2, TRABD, TRAM1, TRAPPC1, TRAPPC3, TRAPPC3L, TRAPPC6A, TRIB1, TRIB3, TRIM2, TRIM3, TRIM47, TRIOBP, TROAP, TRPM6, TRPV6, TSC22D1, TSEN34, TSHZ3, TSLIG3C, TSPAN17, TSPO, TTC27, TTC33, TTC39A, TUBB1, TUBB6, TUBG1, TUFT1, TULP3, TVP23B, TXNRD3, TYMS, TYW1B, UAP1, UAP1L1, UBAP2, UBE2D1, UBE2Q2, UBE2S, UBE2T, UBTD1, UBXN7, UGCG, UGGT2, UHRF1, UIMC1, ULK2, UMOD, UNC13A, UNC13C, UNC79, UNC80, UQCC2, USH2A, USP13, USP35, UXS1, VAPB, VASH2, VAT1, VCAM1, VDAC3, VGLL3, VLDLR, VNN2, VPS13A, VSTM1, VSTM2A, VSTM4, VWA3A, VWA8, WDR90, WFDC1, WHR1, WNT2, WWC2, XKR8, XYLB, YPEL5, ZAR1, ZBTB41, ZBTB8A, ZC3H6, ZDHHC18, ZDHHC19, ZFAND1, ZFHX4, ZFP36, ZKSCAN2, ZMYND12, ZNF213, ZNF281, ZNF302, ZNF345, ZNF396, ZNF415, ZNF438, ZNF443, ZNF473, ZNF501, ZNF519, ZNF568, ZNF571, ZNF587B, ZNF596, ZNF608, ZNF629, ZSCAN25, ZWINT
